Paper: PMC5293199
Gene lists read by software from the paper's tables and supplementary files (Rummagene). Names were converted to human gene symbols, whatever the organism studied; row order is not kept.

Column: v1.xml-Table_1-Gene_symbol
Genes (42): ACACB ADRA2A CCDC80 CD24 CNR1 CSRP2 EGFR ENPP2 EYA1 F2R FAXDC2 FOXD1 GAP43 GATM GPNMB GPR37 GREM1 GRM3 IGFBP3 IL13RA2 IL33 LAMB1 LRP2 MGST1 MIF MMP3 MOBP MTUS1 MYC OPALIN P2RY12 PDK4 SATB2 SIX1 SMARCA2 SOWAHA SPOCK3 ST18 STC2 TEK TMT1B TNC
